Gene lists read by software from the paper's tables and supplementary files (Rummagene). Names were converted to human gene symbols, whatever the organism studied; row order is not kept.

Genes (17): ATP6V1H CELF6 EXPH5 FTO GRAMD2A GRIK2 HEXA LACTB2 MYO9A PARP6 PKM SENP8 SLC28A3 SSTR4 THBD TRAM1 XKR9
Column: 12920_2020_727_MOESM2_ESM.xlsx-p9_site_585-ensg; 12920_2020_727_MOESM2_ESM.xlsx-p9_site_585-symbol; 12920_2020_727_MOESM2_ESM.xlsx-p9_site_585-HUGO
Caption: Gene-based GWAS mapped typed SNPs to 17,079 protein coding genes. Two SNPs (rs1**2**)  Additional file 2. Gene-based GWAS results

Genes (19): AMIGO3 BDH1 CAMKV CDHR4 CRYBA4 CRYBB1 GMPPB INKA1 IP6K1 KIF4B MON1A MST1 MST1R RNASEH1 RNF123 RPS7 TPST2 TRAIP UBA7
Column: 12920_2020_727_MOESM2_ESM.xlsx-p9_site_5520-ensg; 12920_2020_727_MOESM2_ESM.xlsx-p9_site_5520-symbol; 12920_2020_727_MOESM2_ESM.xlsx-p9_site_5520-HUGO
Caption: Gene-based GWAS mapped typed SNPs to 17,079 protein coding genes. Two SNPs (rs1**2**)  Additional file 2. Gene-based GWAS results

Genes (15): AMIGO3 BDH1 CAMKV CDHR4 DOCK5 DSCAM GMPPB INKA1 IP6K1 MON1A MST1 MST1R RNF123 TRAIP UBA7
Column: 12920_2020_727_MOESM2_ESM.xlsx-p9_site_7526-ensg; 12920_2020_727_MOESM2_ESM.xlsx-p9_site_7526-symbol; 12920_2020_727_MOESM2_ESM.xlsx-p9_site_7526-HUGO
Caption: Gene-based GWAS mapped typed SNPs to 17,079 protein coding genes. Two SNPs (rs1**2**)  Additional file 2. Gene-based GWAS results

Genes (16): AMIGO3 BDH1 CAMKV CDHR4 GMPPB INKA1 IP6K1 MED13L MON1A MST1 MST1R RNASEH1 RNF123 RPS7 TRAIP UBA7
Column: 12920_2020_727_MOESM2_ESM.xlsx-p9_site_8303-ensg; 12920_2020_727_MOESM2_ESM.xlsx-p9_site_8303-symbol; 12920_2020_727_MOESM2_ESM.xlsx-p9_site_8303-HUGO
Caption: Gene-based GWAS mapped typed SNPs to 17,079 protein coding genes. Two SNPs (rs1**2**)  Additional file 2. Gene-based GWAS results

Genes (16): AMIGO3 BDH1 CAMKV CDHR4 GMPPB INKA1 IP6K1 LRRFIP1 MON1A MST1 MST1R RAMP1 RBM44 RNF123 TRAIP UBA7
Column: 12920_2020_727_MOESM2_ESM.xlsx-p9_site_9999-ensg; 12920_2020_727_MOESM2_ESM.xlsx-p9_site_9999-symbol; 12920_2020_727_MOESM2_ESM.xlsx-p9_site_9999-HUGO
Caption: Gene-based GWAS mapped typed SNPs to 17,079 protein coding genes. Two SNPs (rs1**2**)  Additional file 2. Gene-based GWAS results

Genes (16): AMIGO3 BDH1 CAMKV CDHR4 GMPPB INKA1 IP6K1 LACTB2 MON1A MST1 MST1R RNF123 TRAIP TRAM1 UBA7 XKR9
Column: 12920_2020_727_MOESM2_ESM.xlsx-p9_site_10413-ensg; 12920_2020_727_MOESM2_ESM.xlsx-p9_site_10413-symbol; 12920_2020_727_MOESM2_ESM.xlsx-p9_site_10413-HUGO
Caption: Gene-based GWAS mapped typed SNPs to 17,079 protein coding genes. Two SNPs (rs1**2**)  Additional file 2. Gene-based GWAS results

Genes (14): AMIGO3 BDH1 CAMKV CDHR4 DOCK5 GMPPB INKA1 IP6K1 MON1A MST1 MST1R RNF123 TRAIP UBA7
Column: 12920_2020_727_MOESM2_ESM.xlsx-p9_site_12146-ensg; 12920_2020_727_MOESM2_ESM.xlsx-p9_site_12146-symbol; 12920_2020_727_MOESM2_ESM.xlsx-p9_site_12146-HUGO
Caption: Gene-based GWAS mapped typed SNPs to 17,079 protein coding genes. Two SNPs (rs1**2**)  Additional file 2. Gene-based GWAS results

Paper: PMC7236490
